Gene lists read by software from the paper's tables and supplementary files (Rummagene). Names were converted to human gene symbols, whatever the organism studied; row order is not kept.

Genes (10): DCTN5, DOK1, GRIA1, MTF1, PLXNB1, PTPRU, RNF111, STRIP2, TEF, TNRC6C
Column: zbc21751.nxml--Gene
Caption: PG4 candidates were retained for further studies. Ten PLL1-G4 (Table 1) and 10 PLL3-G4 (**Table 2**)  Characteristics of the manually selected potential long loop 3 G4 used for the in-line probing experiments5′-UTRGRIA1RNF111TEF3′-UTRDCTN5DOK1MTF1PLXNB1PTPRUSTRIP2TNRC6C

Paper: PMC5076843
